Paper: PMC7806901
Gene lists read by software from the paper's tables and supplementary files (Rummagene). Names were converted to human gene symbols, whatever the organism studied; row order is not kept.

Column: 41598_2020_Article_79429.nxml--Entrez_Gene_Symbol
Caption: and the rank of the RFU data was used; and univariable logistic regression. Table **2**  Univariable logistic regression for the selection of top 36 proteins (p-value < = 0.05) associated with incident CVDCNTN5ROR1EDAFCGR2ALRIG3SOD2CDH5CST6NCR1TIE1MATN2CCDC80ARID3ACCL23NEGR1GZMASLITRK5KITCSNK2A2 CSNK2BCRELD1GFRA1MASP1CFBTGM3IFNGR1IL1R2TNFSF18ADAMTS13APOMFCER2ACVRL1NOTCH1CA6LMNB1IL18RAPCST2
Genes (35): ACVRL1, ADAMTS13, APOM, ARID3A, CA6, CCDC80, CCL23, CDH5, CFB, CNTN5, CRELD1, CST2, CST6, EDA, FCER2, FCGR2A, GFRA1, GZMA, IFNGR1, IL18RAP, IL1R2, KIT, LMNB1, LRIG3, MASP1, MATN2, NCR1, NEGR1, NOTCH1, ROR1, SLITRK5, SOD2, TGM3, TIE1, TNFSF18
